Paper: PMC2883591
Source: Rummagene, which extracts columns of genes from supplementary tables. Genes are given as human symbols even where the study used another organism, and not in the table's order.

Column: pgen.1000979.s002.xls-Sheet1-Unnamed_1
Caption: Using our **2**  This table describes the gene list determined to be associated with RESTless tumors in dataset GSE5460 by class comparison. This list of genes represents all of the genes identified as more highly expressed in RESTless tumors with respect to RESTfl tumors in the GSE5460 dataset (p<e-7) by using a random variance model for univariate tests in BRB Arraytools v3.7. Of the 72 genes in this list, 63 are putative REST targets, as defined by a consensus RE1, positive ChIP Seq signal, or a two-fold change upon REST knockdown in at least one of three cell lines.(0.08 MB XLS)  Click here for additional data file
Genes (69): APLP1 ATG9B ATRNL1 BEX1 CABP7 CADM2 CAMK2B CAMK2N2 CARTPT CHGA CHGB CHST1 CPLX2 CRMP1 DISP2 DMRTC1 DNAJC6 FBLL1 FOXO6 GNG4 GPR158 INSM1 KCNC1 KCNC2 KCNH2 KCNJ3 KCNK3 LHFPL4 LRRN2 LRRN3 MAPRE3 MGLL NAPB NEFH NFASC NMNAT2 NOS1AP NRXN1 NTS OGDHL PCSK1 PDE8A PHF21B PRUNE2 PTPRN2 RAB39B RELL2 RGS7 RIMS2 RIMS4 RUNDC3A SCAMP5 SCG3 SCG5 SCGN SMPD3 SNAP25 STMN3 STX1A SYN1 SYP SYT4 TEAD2 TMEM121B TMEM145 TMEM198 UNC13A UNC79 WDR17

Column: pgen.1000979.s002.xls-Sheet2-APLP1
Genes (68): ATG9B ATRNL1 BEX1 CABP7 CADM2 CAMK2B CAMK2N2 CARTPT CHGA CHGB CHST1 CPLX2 CRMP1 DISP2 DMRTC1 DNAJC6 FBLL1 FOXO6 GNG4 GPR158 INSM1 KCNC1 KCNC2 KCNH2 KCNJ3 KCNK3 LHFPL4 LRRN2 LRRN3 MAPRE3 MGLL NAPB NEFH NFASC NMNAT2 NOS1AP NRXN1 NTS OGDHL PCSK1 PDE8A PHF21B PRUNE2 PTPRN2 RAB39B RELL2 RGS7 RIMS2 RIMS4 RUNDC3A SCAMP5 SCG3 SCG5 SCGN SMPD3 SNAP25 STMN3 STX1A SYN1 SYP SYT4 TEAD2 TMEM121B TMEM145 TMEM198 UNC13A UNC79 WDR17

Column: pgen.1000979.s001.xls-Sheet1-Supplemental_Table_1
Caption: at least 2 cell lines, and 24 in all three cell lines (Figure 1B, **Table S1**)  This table lists genes that show a >2 fold upregulation following REST knockdown, as determined by oligonucleotide microarray in 3 cell lines: HEK-293, MCF10a, and T47D cells.(0.10 MB XLS)  Click here for additional data file
Genes (268): ABCD1 ACHE ACTL6B ADGRB2 AGAP2 ALPL AMER3 AMH ANK1 AP3B2 APLP1 APOC1 ASPHD1 ATOX1 ATP1A3 ATP2B2 ATP5ME B3GAT1 BCAN BDNF BEX1 BICDL1 BRSK2 BSN CABP1 CABP7 CACNA1B CACNG2 CALB1 CALB2 CAMK2N2 CAMKV CARMIL2 CBFA2T3 CBLN1 CD24 CDH22 CDH4 CDHR1 CDK5R2 CELF3 CELF4 CELF5 CELF6 CELSR3 CEP15 CFAP206 CHGA CHGB CHST8 CNFN CNRIP1 CNTFR CPEB1 CPLX1 CPLX2 CPNE4 CPNE9 CRABP2 CRMP1 CRTAC1 CYP4F22 DIRAS1 DISP2 DNER DPYSL4 DRD2 DTX1 EGR4 EHD2 EMID1 EPHA3 ESRRB EVC FAM107A FAM78B FBXL16 FBXO2 FEV FGF12 FNDC5 FOXN4 FSTL4 FSTL5 GABBR2 GABRD GAGE7 GAP43 GDAP1L1 GMFG GNAO1 GNG4 GOLGA7B GPR158 GPR19 GPRIN1 GRIK2 GRM2 GSG1L H4C9 HBA1 HBA2 HBQ1 HCN3 HPCA HRH3 HSPB1 HTR3A IFI27L2 IGDCC3 IGF2 IGSF21 INA INSM2 JAKMIP1 JPH3 KCNA2 KCNB1 KCNC1 KCNH2 KCNH6 KCNK12 KCNK3 KCNS2 KLK1 KLK8 L1CAM LAMP5 LARGE2 LIN28A LRRC24 LRRC73 MAPK11 MAPK8IP2 MDK MEIS3 MMP15 MMP2 MMP24 MTCL3 MYT1 NALF2 NCAN NDUFA3 NDUFB1 NEFH NELL2 NES NFASC NKAIN1 NMNAT2 NMRK2 NOS2 NOVA2 NPDC1 NPPB NPTX2 NPTXR NRSN1 NSG2 NTNG1 ODAD3 OGDHL OLFM1 OLFM3 OPRL1 PALM PAQR4 PAX2 PCBP3 PCDH1 PCDH8 PCSK1 PDE1B PDE2A PDZD4 PEX5L PGBD5 PHF21B PHYHIPL POU4F2 PPP2R2C PPP6R1 PRKCB PRKCG PRMT8 PRUNE2 PSD PSMB9 PTGDS PTPRH PTPRN2 PTPRO PVALB RAB11FIP4 RAB3C RAP1GAP RASL10B RELL2 RGS7 RHBDL3 RIMS2 RIPPLY2 RNF208 RTBDN RTN2 RTN4RL1 RUNDC3A SARM1 SBK1 SCAMP5 SCG2 SCG3 SCGB1D2 SCGN SCN3B SCN8A SCRT1 SEZ6 SEZ6L SEZ6L2 SH2D3C SLC18A3 SLC29A2 SLC32A1 SLC39A3 SLC5A5 SLC68A1 SLC6A17 SLC8A2 SLITRK1 SMPD3 SNAP25 SNCB SPTBN4 SRXN1 SST STMN2 STMN3 STX1A STXBP5L SUSD4 SVOP SYN1 SYP SYT14 SYT2 SYT4 SYT7 TCL1B TMEM121B TMEM132E TMEM145 TMEM151A TMEM179 TMEM198 TMEM200A TMEM54 TMEM74B TP53I11 TRIM67 TTYH1 UNC5A UNC79 VGF VSTM2L WNT6 ZDHHC22

Column: pgen.1000979.s001.xls-Sheet1-Unnamed_2
Genes (415): ABCA12 ABCA6 ABCB6 ABL2 ACSL1 ADAM17 ADGRF1 ADGRF4 ADHFE1 AFF4 AHR AKR1C1 AKR1C3 ALCAM ALDH3A1 ALDH3B2 ALDH6A1 ALPG ALPP AMTN AMY1A AMY2A AMY2B ANG ANP32A AP3B2 APOBEC3A APOL6 APP AQP3 ARCN1 ARFIP1 ARHGEF7 ASPH ASPHD1 ATL1 ATP6V1B1 B4GALT4 B4GALT5 BAZ2B BBOF1 BBOX1 BCL2A1 BCL2L2 BDP1 BEST2 BIRC3 BKGD BLID BLNK BPNT1 BROX BSN BZW2 C1R C1S C5AR1 CA2 CABP1 CALB1 CAPN3 CARMIL2 CASP2 CAST CCDC186 CCDC80 CCNL1 CD109 CD24 CD2AP CD36 CD55 CDH1 CDH16 CDK5R2 CDK6 CDKN1C CEACAM1 CFB CFLAR CHD9 CHGB CHI3L2 CHST4 CKMT1B CLDN1 CLDN4 CLK4 CLU CNOT6L COX20 CPAMD8 CPLX1 CPLX2 CPNE4 CRABP2 CREBL2 CREBRF CRIP2 CRISPLD2 CROT CRYAB CRYBG2 CTSO CXCL1 CXCL17 CXCL8 CYBRD1 CYP39A1 CYP4B1 CYP4F12 CYP4F2 CYP4F3 DBT DCN DEPP1 DHRS9 DISP2 DNAJC10 DNER DOC2A DRD2 DSG3 DTWD2 EAF1 EDN1 EFNA1 EFNB2 EHF EIF4B ELF3 EMP1 ENOX1 EPB41L4A EPHB3 EXOC4 F3 FAM171B FAM43A FBXL15 FGFBP1 FLRT3 FOLR1 FSTL5 FTH1 GABRP GALNT7 GBP2 GCNT3 GDAP1 GGT6 GJB2 GJB4 GLT8D2 GLUD1 GLUL GNAQ GOLGA4 GOLGA7B GOLM2 GPNMB GRHL1 H2AC18 H2AC6 H2BC5 HBA1 HBA2 HCAR2 HEATR1 HK2 HNRNPA1L2 HPGD HRK HS3ST2 HYCC1 ID2 IDH1 IFIT1 IGF2BP3 IGFL2 IL1RN IL33 IPO7 ITGB8 JHY KCNB1 KIF5B KLHL9 KLK10 KLK7 KLRC1 KLRC2 KLRC3 KRT10 KRT13 KRT15 KRT16 KRT23 KRT4 KRT6B KYNU LACC1 LCN2 LEMD1 LGALS7 LGALS7B LIPH LMO2 LRP11 LURAP1L LY6G6C LYPD3 LYSMD3 LYST MACC1 MAL2 MAOA MAP2 MAP3K8 MAPK10 MAPK11 MAPK8IP1 MAPK8IP2 MBTD1 MDM2 MDM4 MED18 MEIS3 MET MINAR1 MME MMP13 MMP24 MMP7 MNT MPP7 MPZL2 MPZL3 MRPL30 MTERF1 MUC1 MUC16 MYPN NAA15 NALF2 NBPF10 NEBL NEDD9 NEK7 NIPAL1 NR6A1 OAS1 OASL OCLN ODF2L OGDHL OLFM4 OLFML3 OSBP2 OXTR PARP9 PCBP3 PCDHA6 PCLO PCMTD2 PDCD4 PDPK1 PERP PGBD5 PGM2L1 PHACTR3 PHF21B PKD1L2 PLAT PLCE1 PNISR POU2F3 PPP1R3B PPTC7 PRDM1 PRPF38B PRR15L PRSS8 PSG5 PTBP2 PTGS2 PTPRG PTPRS RAB11FIP4 RAD23B RALGPS2 RARRES1 RASA2 RASSF5 RGPD5 RHOV RIMKLA RNF128 RO60 RSPRY1 RTN2 RUNDC3A S100A7 S100A8 S100A9 SAA4 SACK1E SAMD9 SAMD9L SAMTOR SBSN SCAMP5 SCEL SCGB1D2 SCN3B SCNN1B SCNN1G SDCBP2 SEC31A SELENOP SERF1B SERINC1 SERPINA3 SERPINB1 SERPINB13 SERPINB3 SERPINB4 SERPINB5 SET SEZ6L2 SFTPD SH3GLB1 SHC4 SHTN1 SLC13A3 SLC16A12 SLC25A18 SLC44A5 SLC5A1 SLC7A7 SLFN5 SNAP25 SNX12 SOD2 SON SPIN4 SPIRE2 SPRR1B SPRR2A SPRR2E SPTLC3 SPTY2D1 STMN3 STT3B SULT1E1 SULT2B1 SYNC SYNE2 SYP SYT14 SYTL2 TAF13 TAF15 TAP2 TBC1D23 TG TGM1 TLR1 TM4SF1 TMEM102 TMEM145 TMEM198 TMPRSS11E TMPRSS3 TMPRSS4 TMT1A TNFSF10 TNFSF14 TNFSF15 TNNT1 TOR1AIP2 TREM2 TRIM14 TRIM31 TRIM9 TXNIP UBA6 UNC5A USP53 VAMP7 VGF VILL VNN1 VSIR VTCN1 WDPCP WDR17 WDR3 WFDC2 WFDC6 WNT4 YWHAZ ZBTB38 ZDHHC20 ZFYVE9 ZG16B ZNF268 ZNF28 ZNF365 ZNF430 ZNF566 ZNF573 ZNF664 ZNF750 ZNF83

Column: pgen.1000979.s001.xls-Sheet1-Unnamed_4
Genes (103): ACSL6 ACTL6B AP3B2 APBB3 APC2 ATL1 BATF2 BCAS1 BCHE BEX1 BSN CAMK2N2 CARMIL2 CEACAM5 CELF6 CEP15 CFAP65 CHD5 CHGB CKMT1B CPLX1 CPLX2 CPLX3 CTNND2 DIRAS1 DISP2 ELOVL2 ENOX1 EPO FBXL15 FGA FGF12 GABRA1 GABRD GDAP1 GNAO1 GNG4 GOLGA7B GUCY1A2 HBA1 HBA2 HRH3 INSM2 KCNB1 KCNH7 KCNK3 KCNQ2 LHFPL5 LIN28A LRTM2 LYPD5 MANEAL MAPK8IP1 MAPK8IP2 MAST1 MMP24 MPP3 NR2F1 OAS2 P2RX5 PCDHA6 PGBD5 PSD PTCHD1 PTGER2 PTPRH RAB3C RELL2 RIMKLA RIPPLY2 RTBDN RTN2 RUNDC3A SBK1 SCAMP5 SCGB1D2 SCN8A SH3GLB1 SLC26A5 SLC5A5 SLC68A1 SLC6A17 SLC8A2 SMPD3 SNAP25 SOX2 SPNS2 SPTBN4 STK32B STMN3 STX1A SYN1 SYP SYT5 TMEM121B TMEM145 TMEM151A TMEM198 TRIM9 TUBB3 VGF XKR7 ZSWIM5

Column: pgen.1000979.s001.xls-Sheet1-Unnamed_6
Genes (225): ABCD1 ACHE ADGRB2 AGAP2 ALPL AMER3 AMH ANK1 APLP1 APOC1 ASPHD1 ATOX1 ATP1A3 ATP2B2 ATP5ME B3GAT1 BCAN BDNF BICDL1 BRSK2 CABP7 CACNA1B CACNG2 CALB1 CALB2 CAMKV CARMIL2 CBFA2T3 CBLN1 CDH22 CDH4 CDHR1 CELF3 CELF4 CELF5 CELSR3 CFAP206 CHGA CHST8 CNFN CNRIP1 CNTFR CPEB1 CPNE9 CRMP1 CRTAC1 CYP4F22 DPYSL4 DTX1 EGR4 EHD2 EMID1 EPHA3 ESRRB EVC FAM107A FAM78B FBXL16 FBXO2 FEV FNDC5 FOXN4 FSTL4 GABBR2 GAGE7 GAP43 GDAP1L1 GMFG GPR158 GPR19 GPRIN1 GRIK2 GRM2 GSG1L H4C9 HBQ1 HCN3 HPCA HSPB1 HTR3A IFI27L2 IGDCC3 IGF2 IGSF21 INA JAKMIP1 JPH3 KCNA2 KCNC1 KCNH2 KCNH6 KCNK12 KCNS2 KLK1 KLK8 KREMEN2 L1CAM LAMP5 LARGE2 LRRC24 LRRC73 MDK MMP15 MMP2 MTCL3 MYT1 NCAN NDUFA3 NDUFB1 NEFH NELL2 NES NKAIN1 NMNAT2 NMRK2 NOS2 NOVA2 NPDC1 NPPB NPTX2 NPTXR NRSN1 NSG2 NTNG1 ODAD3 OLFM3 OPRL1 PALM PAQR4 PAX2 PCDH1 PCDH8 PCSK1 PDE1B PDE2A PDZD4 PEX5L PHYHIPL POU4F2 PPP2R2C PPP6R1 PRKCB PRKCG PRMT8 PRUNE2 PSD PSMB9 PTGDS PTPRH PTPRN2 PTPRO PVALB RAB11FIP4 RAB3C RAP1GAP RASL10B RELL2 RGS7 RHBDL3 RIMS2 RIPPLY2 RNF208 RTBDN RTN2 RTN4RL1 RUNDC3A SARM1 SBK1 SCAMP5 SCG2 SCG3 SCGB1D2 SCGN SCN3B SCN8A SCRT1 SEZ6 SEZ6L SEZ6L2 SH2D3C SLC18A3 SLC29A2 SLC32A1 SLC39A3 SLC5A5 SLC68A1 SLC6A17 SLC8A2 SLITRK1 SMPD3 SNAP25 SNCB SPTBN4 SRXN1 SST STMN2 STMN3 STX1A STXBP5L SUSD4 SVOP SYN1 SYP SYT14 SYT2 SYT4 SYT7 TCL1B TMEM132E TMEM145 TMEM151A TMEM179 TMEM198 TMEM200A TMEM54 TMEM74B TP53I11 TRIM67 TTYH1 UNC5A UNC79 VGF VSTM2L WNT6 ZDHHC22

Column: pgen.1000979.s001.xls-Sheet1-Unnamed_7
Genes (38): ACSL6 APBB3 APC2 BATF2 BCAS1 BCHE CEACAM5 CELF6 CFAP65 CHD5 CPLX3 CTNND2 ELOVL2 EPO FGA GABRA1 GUCY1A2 KCNH7 KCNQ2 LHFPL5 LRTM2 LYPD5 MANEAL MAST1 MPP3 NR2F1 OAS2 P2RX5 PTCHD1 PTGER2 SLC26A5 SOX2 SPNS2 STK32B SYT5 TUBB3 XKR7 ZSWIM5

Column: pgen.1000979.s001.xls-Sheet1-Unnamed_8
Genes (370): ABCA12 ABCA6 ABCB6 ABL2 ACSL1 ADAM17 ADGRF1 ADGRF4 ADHFE1 AFF4 AHR AKR1C1 AKR1C3 ALCAM ALDH3A1 ALDH3B2 ALDH6A1 ALPG ALPP AMTN AMY1A AMY2A AMY2B ANG ANP32A APOBEC3A APOL6 APP AQP3 ARCN1 ARFIP1 ARHGEF7 ASPH ATP6V1B1 B4GALT4 B4GALT5 BAZ2B BBOF1 BBOX1 BCL2A1 BCL2L2 BDP1 BEST2 BIRC3 BKGD BLID BLNK BPNT1 BROX BZW2 C1R C1S C5AR1 CA2 CALB1 CAPN3 CASP2 CAST CCDC186 CCDC80 CCNL1 CD109 CD2AP CD36 CD55 CDH1 CDH16 CDK6 CDKN1C CEACAM1 CFB CFLAR CHD9 CHI3L2 CHST4 CLDN1 CLDN4 CLK4 CLU CNOT6L COX20 CPAMD8 CREBL2 CREBRF CRIP2 CRISPLD2 CROT CRYAB CRYBG2 CTSO CXCL1 CXCL17 CXCL8 CYBRD1 CYP39A1 CYP4B1 CYP4F12 CYP4F2 CYP4F3 DBT DCN DEPP1 DHRS9 DNAJC10 DOC2A DSG3 DTWD2 EAF1 EDN1 EFNA1 EFNB2 EHF EIF4B ELF3 EMP1 EPB41L4A EPHB3 EXOC4 F3 FAM171B FAM43A FGFBP1 FLRT3 FOLR1 FTH1 GABRP GALNT7 GBP2 GCNT3 GGT6 GJB2 GJB4 GLT8D2 GLUD1 GLUL GNAQ GOLGA4 GOLM2 GPNMB GRHL1 H2AC18 H2AC6 H2BC5 HCAR2 HEATR1 HK2 HNRNPA1L2 HPGD HRK HS3ST2 HYCC1 ID2 IDH1 IFIT1 IGF2BP3 IGFL2 IL1RN IL33 IPO7 ITGB8 JHY KIF5B KLHL9 KLK10 KLK7 KLRC1 KLRC2 KLRC3 KRT10 KRT13 KRT15 KRT16 KRT23 KRT4 KRT6B KYNU LACC1 LCN2 LEMD1 LGALS7 LGALS7B LIPH LMO2 LRP11 LURAP1L LY6G6C LYPD3 LYSMD3 LYST MACC1 MAL2 MAOA MAP2 MAP3K8 MAPK10 MAPK11 MBTD1 MDM2 MDM4 MED18 MET MINAR1 MME MMP13 MMP7 MNT MPP7 MPZL2 MPZL3 MRPL30 MTERF1 MUC1 MUC16 MYPN NAA15 NBPF10 NEBL NEDD9 NEK7 NIPAL1 NR6A1 OAS1 OASL OCLN ODF2L OLFM4 OLFML3 OSBP2 OXTR PARP9 PCLO PCMTD2 PDCD4 PDPK1 PERP PGM2L1 PHACTR3 PKD1L2 PLAT PLCE1 PNISR POU2F3 PPP1R3B PPTC7 PRDM1 PRPF38B PRR15L PRSS8 PSG5 PTBP2 PTGS2 PTPRG PTPRS RAD23B RALGPS2 RARRES1 RASA2 RASSF5 RGPD5 RHOV RNF128 RO60 RSPRY1 S100A7 S100A8 S100A9 SAA4 SACK1E SAMD9 SAMD9L SAMTOR SBSN SCEL SCNN1B SCNN1G SDCBP2 SEC31A SELENOP SERF1B SERINC1 SERPINA3 SERPINB1 SERPINB13 SERPINB3 SERPINB4 SERPINB5 SET SFTPD SHC4 SHTN1 SLC13A3 SLC16A12 SLC25A18 SLC44A5 SLC5A1 SLC7A7 SLFN5 SNX12 SOD2 SON SPIN4 SPIRE2 SPRR1B SPRR2A SPRR2E SPTLC3 SPTY2D1 STMN3 STT3B SULT1E1 SULT2B1 SYNC SYNE2 SYP SYT14 SYTL2 TAF13 TAF15 TAP2 TBC1D23 TG TGM1 TLR1 TM4SF1 TMEM102 TMEM145 TMEM198 TMPRSS11E TMPRSS3 TMPRSS4 TMT1A TNFSF10 TNFSF14 TNFSF15 TNNT1 TOR1AIP2 TREM2 TRIM14 TRIM31 TRIM9 TXNIP UBA6 UNC5A USP53 VAMP7 VGF VILL VNN1 VSIR VTCN1 WDPCP WDR17 WDR3 WFDC2 WFDC6 WNT4 YWHAZ ZBTB38 ZDHHC20 ZFYVE9 ZG16B ZNF268 ZNF28 ZNF365 ZNF430 ZNF566 ZNF573 ZNF664 ZNF750 ZNF83

Column: pgen.1000979.s001.xls-Sheet1-Unnamed_10
Genes (34): ACTL6B BEX1 CAMK2N2 CELF6 CEP15 DIRAS1 FGF12 GABRD GNAO1 GNG4 HRH3 INSM2 KCNK3 LIN28A NFASC OLFM1 PSD PTPRH RAB3C RELL2 RIPPLY2 RTBDN SBK1 SCN8A SLC5A5 SLC68A1 SLC6A17 SLC8A2 SMPD3 SPTBN4 STX1A SYN1 TMEM121B TMEM151A

Column: pgen.1000979.s001.xls-Sheet1-Unnamed_11
Genes (21): ASPHD1 CABP1 CD24 CDK5R2 CPNE4 CRABP2 DNER DRD2 FSTL5 MAPK11 MARCHF4 MEIS3 NALF2 OGDHL PCBP3 PHF21B RAB11FIP4 RTN2 SCN3B SEZ6L2 SYT14

Column: pgen.1000979.s001.xls-Sheet1-Unnamed_12
Genes (10): ATL1 CKMT1B ENOX1 FBXL15 GDAP1 MAPK8IP1 PCDHA6 RIMKLA SH3GLB1 TRIM9

Column: pgen.1000979.s001.xls-Sheet1-Unnamed_13; pgen.1000979.s003.xls-NRSF_GENELISTS_WitOut_GeneSig_g-Unnamed_3
Genes (24): AP3B2 BSN CARMIL2 CHGB CPLX1 CPLX2 DISP2 GOLGA7B HBA1 HBA2 KCNB1 MAPK8IP2 MMP24 PGBD5 RTN2 RUNDC3A SCAMP5 SCGB1D2 SNAP25 STMN3 SYP TMEM145 TMEM198 VGF

Column: pgen.1000979.s003.xls-NRSF_GENELISTS_WitOut_GeneSig_g-Supplemental_Table_3
Caption: site with a p-value of <10−4. Genesets used in GSEA analysis are available as **Table S3**  This table provides the gene sets used in gene set enrichment analysis of dataset GSE5460.(0.06 MB XLS)  Click here for additional data file
Genes (696): ABCA3 ABCC8 ABLIM2 ABLIM3 ACACB ACAP3 ACSL6 ACTA1 ADAMTS20 ADCY2 ADCY5 ADCY8 ADCYAP1 ADGRA1 ADGRB1 ADGRB2 ADGRB3 AGO1 ALB ALG12 ALK ALKAL1 ALPL AMPH ANGPT4 ANGPTL7 ANKHD1 ANKRD6 AOAH AOX1 AP3D1 APBB1 APBB3 APLP1 ARC ARMC8 ASIC3 ASTN2 ATP2B2 ATP6V0A1 ATP6V1B2 ATXN10 AUH BABAM2 BARHL1 BARHL2 BBC3 BCAN BDNF BEND2 BEX1 BLTP3A BRSK2 BTBD9 C1QA C1QL2 CA10 CABP7 CACNA1A CACNA1B CACNA1E CACNA1H CACNA2D2 CACNA2D4 CACNG2 CACNG3 CACNG7 CADM3 CADPS CALB1 CALU CAMK2N2 CAMK4 CAMSAP3 CAMTA1 CBFA2T2 CBLN1 CCL11 CD300E CDC42BPA CDH16 CDH22 CDH23 CDH4 CDK5R2 CEACAM20 CEACAM21 CEACAM3 CEACAM4 CEACAM5 CEACAM7 CEACAM8 CELF3 CELF4 CELF5 CELF6 CELSR3 CENPB CEP15 CFAP206 CFAP74 CGRRF1 CHD5 CHGA CHIT1 CHKA CHPF CHRNA4 CHRNB2 CHST8 CIITA CLEC10A CLEC3A CLTCL1 CLVS2 CLYBL CMA1 CNGB1 CNNM3 CNOT4 CNTN2 CNTN4 CNTNAP2 CNTNAP5 COL1A2 COL22A1 COL25A1 COL5A3 COL9A1 COP1 COX7C CPLX2 CREB3L3 CRH CRHR1 CRHR2 CRIP2 CRMP1 CRTAC1 CRYBA2 CUL5 CUX1 CUX2 CYP11B1 CYP11B2 CYP4F12 CYP4F3 CYP4F8 DAO DAPK3 DAXX DDC DDX18 DGKG DIABLO DLG4 DNAH5 DNAI1 DNAJA3 DNAJC12 DNER DNM3 DOCK1 DOCK2 DOCK5 DPP6 DPYSL4 DRD3 DRGX DYNLL2 EAF1 EBF1 ECSIT EFCAB14 EGR4 EHMT1 EIF3F ELAVL3 EP300 EPC2 EPHA8 EPHB1 EPS8L1 ESR1 EXOC4 EXTL3 EYA2 F13A1 FAM107A FAM13C FAM184A FAM219A FAM24A FARS2 FAXC FBXL15 FBXL16 FBXO2 FCGBP FCRL4 FERD3L FGD2 FGF14 FGF18 FNDC1 FRMD3 FRMPD4 FSHB FSTL4 FUS GABARAPL2 GABBR2 GABRA1 GABRB3 GABRG2 GAD1 GAD2 GALNT14 GAS2L2 GBF1 GDAP1 GDAP1L1 GHRHR GIMAP7 GJA10 GJD2 GLP1R GLRA1 GLRA2 GLRA3 GNAO1 GOLGA7B GPR139 GPR149 GPR158 GPR26 GPR4 GPR6 GPR78 GPS2 GRB2 GRIA2 GRID1 GRIK2 GRIK3 GRIK4 GRIK5 GRIN2A GRIN2C GRIN3A GRIPAP1 GRM1 GRM4 GRM8 GSDME GSX1 GTF2I GUCY1A2 H1-4 HABP2 HCN1 HCN2 HCN3 HCN4 HCRTR2 HECW2 HES1 HMCN1 HMGN2 HNF4A HNRNPUL1 HPCA HPGD HRH3 HS3ST2 HTR1A HTR3A HTR5A HTR6 HTT ICA1 IGDCC3 IGFL1 IGSF10 IL31RA INA INSM2 INSR IPO13 IRS1 IRS2 ITGA9 JADE2 JPH3 KALRN KCNAB2 KCNB2 KCNC1 KCNC2 KCNC3 KCNC4 KCNH2 KCNH4 KCNH6 KCNH7 KCNH8 KCNIP2 KCNK10 KCNK12 KCNN3 KCNN4 KCNQ2 KCNS2 KHDRBS3 KIAA0408 KIAA0930 KIAA1671 KIF13A KIF26A KIRREL3 KLF11 KLF9 KLHL29 KMT5B KREMEN2 KRT10 L1CAM LAIR2 LAMP5 LGALS13 LGALS9 LHX4 LHX5 LILRA5 LILRB4 LIN28A LIPC LMAN1L LMX1A LOXHD1 LRFN3 LRIT2 LRMDA LRP11 LRRC20 LTBP2 MAD1L1 MAD2L1BP MADD MAN1C1 MAP3K4 MAP3K9 MAPK11 MAPK7 MAPK8IP1 MARK2 MC3R MEGF11 MEGF6 MEIS3 MESP1 MFNG MGAT3 MGAT5B MLN MLPH MMD2 MNX1 MOCOS MPPED1 MRPS11 MRPS22 MUC17 MYH11 MYH14 MYO18B MYO1A MYO5B MYOC MYOF MYT1 NALF2 NAMPT NBEA NCAN NCF4 NDUFS4 NEFH NEFM NELL1 NETO1 NEUROD1 NEUROD2 NEUROD4 NEUROG3 NGDN NIBAN3 NLRP1 NLRP14 NLRP5 NMNAT2 NOS2 NOVA1 NOVA2 NPAS3 NPAS4 NPDC1 NPHP4 NPHS1 NPPA NPPB NPTX1 NPTX2 NPTXR NR1H4 NR2E1 NR3C2 NR4A1 NR6A1 NRSN1 NRXN1 NRXN3 NSG2 NTNG1 NTRK3 NTSR1 NTSR2 NXPH1 NYAP2 OGDHL OLFM1 OLFM3 ONECUT2 OPRM1 OR10H2 OR10H4 OR1B1 OR1E1 OR1E2 OR1I1 OR2Z1 OR4D1 OR4D2 ORC4 OSBPL7 OSMR OTOA OTOP3 OTP OVCA2 P2RX5 P2RY4 PAH PAK5 PAM PAX5 PAX7 PCBP3 PCDH1 PCDH8 PCDHB1 PCSK1 PCSK2 PDE2A PDE4C PDE6D PDYN PEX5L PGM2L1 PGS1 PHACTR1 PHACTR3 PHF12 PHF14 PHKA2 PHYHIPL PITPNM3 PKD1L2 PKD2L1 PLA2G4C PLAAT3 PLPP2 PLPP4 PLPPR2 PLXNA4 POC1B POLN POU2F2 POU4F1 POU4F2 POU4F3 PPM1E PPP1R16B PPP2R2B PPP2R2C PRDM10 PRDM11 PREX2 PRG3 PRKCB PRKCG PRLH PRLHR PROM2 PRSS22 PRSS27 PRUNE2 PSMB2 PSMB7 PSMF1 PTCH1 PTK2B PTPRH PTPRN PTPRN2 PTPRR PTPRT QTRT1 RAB11FIP4 RAB37 RALY RANBP3 RASGRF1 RELL2 RELN REST RFPL2 RGL4 RGN RHCG RIC3 RIMS3 RIMS4 RIPPLY2 RNF20 ROBO3 RPH3A RPL11 RPL38 RPS15 RRP9 RSF1 RSU1 RTBDN RWDD1 RXFP3 RYR1 RYR3 S100A7 SARM1 SASH3 SATB2 SCEL SCG2 SCG3 SCGB1D1 SCGB1D4 SCGN SCHIP1 SCN10A SCN3B SCNN1G SCRT1 SCRT2 SDK1 SEC14L3 SELP SEMA5A SEMA5B SEZ6 SEZ6L SF1 SGSM1 SH2D3C SH3GL2 SH3KBP1 SHANK1 SHANK2 SHC3 SHOX2 SIGLEC10 SIGLEC5 SIGLECL1 SIX6 SLC12A5 SLC17A6 SLC18A3 SLC22A6 SLC24A2 SLC35F1 SLC39A3 SLC5A1 SLC5A11 SLC5A5 SLC6A11 SLC6A18 SLC6A3 SLC6A5 SLC8A2 SLC8A3 SLCO2B1 SLIT1 SLIT2 SLITRK1 SMO SMPX SNCB SND1 SNTG1 SORBS1 SORCS3 SP140 SPAG16 SPIRE2 SPPL2C SPR SPTBN4 SRCIN1 SRD5A1 SRM SRPK2 SST ST18 ST6GALNAC5 ST8SIA3 STEAP3 STK32C STK33 STMN2 STXBP5L SUDS3 SULT4A1 SYCN SYN1 SYNDIG1 SYNJ1 SYT14 SYT5 SYT6 SYT7 TAP1 TAS1R3 TAS2R4 TBX15 TENM2 TENM4 TEX264 TFAP2D TLL1 TLL2 TMED9 TMEM121B TMEM14A TMEM181 TMEM63C TMIE TNNI3K TNXB TOR1B TPH2 TRAF1 TREM2 TREX2 TRH TRIM44 TRIM9 TRMT5 TRPC7 TRPM8 TXNDC12 UBASH3A UCMA UCN UNC13A UNC80 USP7 VIP VIPR2 VRK3 VSTM2L VSX1 WFDC6 XPO6 XPO7 XYLB XYLT1 YIF1A ZBTB32 ZC3HAV1 ZDHHC22 ZNF19 ZNF444 ZNF579 ZNF638 ZNRF1 ZZEF1

Column: pgen.1000979.s003.xls-NRSF_GENELISTS_WitOut_GeneSig_g-Unnamed_1
Genes (31): ACSL6 ADGRF1 AQP3 ASPHD1 ATL1 ATP1A3 BICDL1 CELF4 CKMT1B DNER FBXL15 KCNQ2 KLK10 MAPK11 MAPK8IP1 MEIS3 NALF2 OGDHL P2RX5 PTPRH RAB3C RELL2 SCG2 SEZ6L2 SLC68A1 SMPD3 SPTBN4 SYT14 SYT7 TRIM9 UNC5A

Column: pgen.1000979.s003.xls-NRSF_GENELISTS_WitOut_GeneSig_g-Unnamed_2
Genes (61): APLP1 ATG9B ATRNL1 BEX1 CABP7 CADM2 CAMK2B CAMK2N2 CARTPT CHGA CHST1 CRMP1 DMRTC1 DNAJC6 FBLL1 FOXO6 GNG4 GPR158 INSM1 KCNC1 KCNC2 KCNH2 KCNJ3 KCNK3 LHFPL4 LRRN2 LRRN3 MAPRE3 MGLL NAPB NEFH NFASC NMNAT2 NOS1AP NRXN1 NTS OGDHL PCSK1 PDE8A PHF21B PRUNE2 PTPRN2 RAB39B RELL2 RGS7 RIMS2 RIMS4 SCG3 SCG5 SCGN SMPD3 SNAP25 STMN3 STX1A SYN1 SYT4 TEAD2 TMEM121B UNC13A UNC79 WDR17
